Paper: PMC12780858
Source: Rummagene, which extracts columns of genes from supplementary tables. Genes are given as human symbols even where the study used another organism, and not in the table's order.

Column: ENE-33-e70456-s001.docx-0-Gene
Genes (11): TTN, GARS1, DYSF, GNE, HSPB1, ANO5, SOD1, MYOT, BICD2, DYNC1H1, MYH7
